Source: Rummagene, which extracts columns of genes from supplementary tables. Genes are given as human symbols even where the study used another organism, and not in the table's order.

Genes (6): ACE2, DCPS, NDUFB3, NELL1, TCEA3, TMEM106B
Column: mmc1.pdf-0-Unnamed_0; mmc4.pdf-5-Unnamed_0

Genes (5): ACE2, ARPP19, BRI3, CARD10, SLC25A26
Column: mmc1.pdf-1-Unnamed_4; mmc4.pdf-6-Unnamed_4

Genes (6): ACE2, GAPDH, IFNL1, NRP1, TMEM106B, TMPRSS2
Column: mmc1.pdf-5-Gene; mmc4.pdf-10-Gene

Genes (133): AARD, ABHD12, ACBD5, ACE2, ANGPTL1, AP5S1, ARAF, ARF5, ARPP19, B3GALT6, B4GALT7, CDH20, CENPW, CHD6, CNOT11, CNOT6L, COTL1, CRNN, CSAG1, CUL4A, CYBC1, CYS1, DHODH, DIRAS2, DYNC1LI1, DYNC1LI2, EGR1, EXOC2, EXOC6, EXOC8, EXT1, EXT2, EXTL3, FAM185A, FAM187B, FAM241B, FAP, FER, FIRRM, GABBR1, GALNT9, GDI2, GNA12, GUCA2B, HIRA, HOXB9, IER5, ING4, INTS6L, KCNK18, KDM5C, KIAA1328, KIF4B, KISS1, KRTAP10-9, KY, LCE1C, LDLR, MAFK, MBTPS1, MBTPS2, MCCC2, MED23, MLF2, MMP11, MORN3, MSX1, MYOCD, NDST1, NECTIN3, NEK11, NMNAT2, OR52H1, PAAF1, PALS1, PCDH19, PDS5A, PECAM1, PEMT, PIBF1, PIGM, PLIN2, PLN, POLK, PPP2R5C, PPP4R3B, PRAME, PRG4, PRR15, RAB10, RAC1, RAG2, RHBDD3, RHOA, RNASE3, RNF216, RPL18A, RREB1, RYK, SCAP, SELENOF, SERPINA7, SEZ6, SLC2A5, SLC35B4, SLCO1C1, SMAD6, SRSF4, STK25, STX1A, SYCE1L, TARBP1, TAS2R41, TCEA3, TDRD9, TECRL, THAP7, TLR4, TM6SF1, TMEM106B, TMEM131, TULP2, UGDH, UGP2, VAC14, VPS13A, ZFR2, ZNF227, ZNF300, ZNF395, ZNF584, ZNF777, ZNF823
Column: mmc2.xlsx-Table_S1-Table_S1_List_of_host_factors_identified_by_published_CRISPR_screens_Related_to_fig_2B

Genes (147): ATOX1, ATP2C1, ATXN7L3, B3GALT6, B3GAT3, B4GALT7, BABAM2, BRAT1, BRI3, CABIN1, CARD10, CHD8, CHMP5, COG2, COG3, COG4, COG7, COG8, COPS3, COX17, COX6A1, CSK, CSNK2B, CTSL, DAZAP2, DCPS, DDX1, DEGS1, DHX36, DHX38, DOHH, DRAM1, EGLN1, ENO1, EP300, EPC2, EWSR1, EXOC1, EXOC2, EXOC4, EXT1, EXT2, EXTL3, FOXA2, GDI2, GET3, GFM1, GIGYF2, GOLGA8O, GPHRA, GPI, GRSF1, HAUS4, HEMK2, HHEX, HIRA, HK2, HS2ST1, INTS13, ITGA2B, JTB, KCNJ4, LCMT1, LUC7L2, MBTPS1, MBTPS2, MCM3, MCM3AP, MED10, MED15, MED16, MED23, MED24, METTL1, MGAT1, MICOS10, MOSPD2, MRPL14, MRPS12, MSMO1, NDST1, NDUFA2, NDUFA8, NDUFB3, NDUFB5, OR4F3, P4HB, PABIR1, PCYT2, PDS5B, PGGT1B, PLSCR1, PPP2CA, PPP2R2A, PRIM2, PTRH1, PYROXD1, PYURF, RAB10, RAB6A, RASL10A, RBM39, RER1, RGP1, RHBDD2, RIC1, RPAP3, RRP15, RSKR, RTCB, SCAP, SELENOI, SLC22A9, SLC25A25, SLC30A1, SLC31A1, SLC35B2, SREBF2, SRSF5, STAC3, STARD3, STARD3NL, TADA1, TAF6L, TCIRG1, TM9SF3, TMED2, TMEM106B, TMEM41B, TOM1, TRAIP, TRIM28, UBE3D, UQCC1, VAC14, VDAC1, VPS28, VPS35L, VPS37C, VRK1, VTA1, WDR11, WDR73, WEE1, XYLT2, ZBTB2, ZC3H12A
Column: mmc2.xlsx-Table_S1-Unnamed_12

Genes (146): ACAD10, ACE2, ACP5, ACSL3, ACTR2, ACTR3, ADAD2, ADSS2, AGAP3, AK6, AKT1S1, ARID1A, ARPC2, ARPC3, ARPC4, ARPC4-TTLL3, ATAD3C, ATL1, ATP6AP1, ATP6AP2, ATP6V0B, ATP6V0C, ATP6V0D1, ATP6V1A, ATP6V1B2, ATP6V1C1, ATP6V1E1, ATP6V1G1, ATP6V1H, BECN1, BOC, C11orf96, CAPN7, CATSPERB, CAVIN2, CC2D2B, CCDC22, CCDC71L, CCDC77, CCDC93, CCZ1B, CENPV, CEP104, CFAP77, CIMAP1A, CIMIP2B, CLDN14, CNOT4, COMMD2, COMMD3, COMMD3-BMI1, COMMD4, CTSL, DEPDC1B, DPM3, DSTYK, EIF4A3, EPHX3, ERMP1, FBXO27, FHL5, GALNT17, GFER, GOLPH3, H3C8, HNRNPC, IL37, IQCN, KCNIP2, KCTD3, KLC4, KLHL28, KPLCE, KRTAP9-6, LGALS1, LIN52, LPCAT2, MBD6, MCM3AP, MDFI, MISO1, MRPL37, MRPS27, MRPS30, MYMK, NARS1, NAT8, NBPF4, NBPF6, NECAP2, NELL1, NHERF2, NRAP, OR2T11, OR5D13, OTOS, PCID2, PIK3C3, PLXNB3, POLE2, POLR3A, PPID, PRMT7, RAB7A, RACK1, RAET1G, RNF125, RPS19BP1, RSRP1, S1PR5, SAP30L, SCGB2B2, SEC22A, SF1, SFN, SGO1, SHMT1, SLC29A4, SLC35A2, SLC37A1, SLC39A10, SLTM, SMARCB1, SNX27, SOCS1, SPEN, SRD5A1, SRXN1, STX7, TBXAS1, THBD, TMED9, TMEM82, TNKS, TOR1AIP1, UBC, UVRAG, VMA12, VMA22, VPS11, VPS26A, VPS29, VPS35, WASHC4, WDR81, WFDC9
Column: mmc2.xlsx-Table_S1-Unnamed_28

Genes (299): AAGAB, AARS2, AASDHPPT, ACE2, ACIN1, ACTR6, ACVR1B, ADAT2, ANAPC10, AP2M1, ARID1A, ARL2, ARMH3, ASB7, ASF1A, ATMIN, ATRX, BAZ1B, BPTF, CABIN1, CAD, CAPZB, CCND1, CCNE1, CCNL1, CDIPT, CENPO, CFAP20, CFAP298, CHD7, CIAO1, CIAO2B, CLTC, CMPK1, CMTR1, CNBP, COASY, CPSF1, CPSF3, CPSF4, CREBBP, CTC1, CTCF, CTDSPL2, CTSL, CTU2, DARS2, DDX42, DDX49, DDX51, DDX6, DHX29, DHX30, DHX33, DIDO1, DNAAF10, DNMT1, DOLK, DPAGT1, DPF2, DPM1, DSCC1, DTYMK, DUSP1, DYNLL1, DYRK1A, E2F3, EARS2, EIF2AK4, EIF2B1, ELAVL1, ELL, ELMO2, ELOA, ELOB, ELP1, ELP2, ELP5, EMC3, EMSY, ENY2, EPC2, ERCC2, ERCC3, FARS2, FDXR, FNTB, FXN, GABPA, GCN1, GEMIN2, GEMIN4, GEMIN8, GGPS1, GLMN, GMPS, GPN2, GRWD1, GTF2H2, GTF2H3, GTF3C4, H1-4, HARS2, HAT1, HIRA, HNRNPM, HSD17B10, HSPD1, IL1A, INTS10, INTS14, IPO13, IPO5, ISG20L2, JMJD6, JUN, KAT14, KDM1A, KDM6A, KDM8, KMT2D, LDB1, LEO1, LSM11, MATR3, MBTPS2, MCM4, MEAF6, MED16, MED25, MED8, METTL14, METTL16, MMS19, MRE11, MRPL13, MRPL16, MRPL17, MRPL18, MRPL24, MRPL3, MRPL57, MRPS16, MRPS25, MRPS27, MVD, MVK, MYC, NAA25, NAA40, NARS2, NCAPG2, NCAPH2, NDOR1, NELFE, NKRF, NOA1, NOL6, NONO, NPM1, NRDE2, NSD1, NSMCE4A, NUDC, NUDT21, NXT1, OIP5, ORC5, OSBPL8, OSGEP, OTUD5, PCBD1, PCBP1, PDAP1, PDE12, PELP1, PFDN5, PGGT1B, PGK1, PHF12, PHIP, PIAS1, PIAS2, PIGO, PMVK, POLD3, POP5, POP7, PPA1, PPIE, PPIL1, PPP1R11, PPP1R8, PRDX1, PRELID1, PRELID3B, PRPF31, PRPF39, PSMB4, PSME3, PSMG3, PSMG4, PTPN11, PYROXD1, RABGGTB, RAD54L2, RANBP1, RBBP4, RCOR1, RMI1, RNASEH2B, RPE, RPL28, RPS28, RTCB, RTEL1, RUNX1, RUVBL2, SBDS, SEC22B, SEM1, SERTAD4, SETDB1, SF3B4, SH3YL1, SIK1, SLC25A26, SMAD3, SMAD4, SMARCA4, SMARCA5, SMARCC1, SMARCE1, SMG5, SMG9, SNRNP40, SNUPN, SPRING1, SRP14, SRRD, SRSF7, STN1, SUMO2, SYT7, TAF1, TAF11, TAF13, TAF1C, TANGO6, TARDBP, TBCB, TBL3, TEDC1, TFDP1, THOC3, THUMPD1, TIMM10, TMX3, TOPORS, TP53, TPI1, TPT1, TRAF3, TRIM33, TRIP12, TRMT112, TRNAU1AP, TSLIG1, TUBA1B, TUBE1, TUFM, TWNK, TXN, UBA3, UBE2D3, UBE2I, UBXN7, UPF2, USP34, VEZT, VPS13D, VPS25, VRK1, WDHD1, WDR3, WDR36, WDR55, WDR82, XRCC2, XRCC3, YARS2, YRDC, ZBTB14, ZC3H15, ZMYM2, ZNF250, ZNF598, ZNF628, ZPR1
Column: mmc2.xlsx-Table_S1-Unnamed_42

Genes (103): A1CF, ACTA1, ACTB, ACTR2, ALMS1, ANXA1, APOE, ATP1A1, ATXN2L, CAPRIN1, CCT3, CFL1, CNBP, CSDE1, DDX1, DDX3X, EEF1A1, EEF2, EGFR, EIF1AY, EIF3C, EIF3E, EIF3G, EIF3H, EIF3L, EIF4B, EIF4G1, EIF4H, EIF5A, FUBP3, G3BP1, G3BP2, GALNT1, GDI2, GPI, GSPT1, HDLBP, HNRNPA0, HNRNPA1, HNRNPA2B1, HNRNPA3, HNRNPAB, HNRNPL, IGF2BP1, IGF2BP2, LARP4, LASP1, LIN28B, LSM14A, MOV10, MSI2, PABPC1, PABPC4, PCBP2, PEBP1, PFN1, PGK1, PPIA, PPP1CB, PPP1CC, PUM1, PURB, RAB6A, RAB6D, RAB7A, RBM47, RBMS2, RPL13, RPL15, RPL18A, RPL21, RPL28, RPL3, RPL36AL, RPL6, RPL7A, RPL8, RPS10, RPS11, RPS12, RPS14, RPS2, RPS26, RPS3, RPS4X, RPS5, RTCB, SCFD1, SERBP1, SHFL, SND1, SRI, STIP1, STOM, STRAP, SYNCRIP, TAGLN2, UPF1, USO1, YBX1, YBX3, YTHDF2, YWHAZ
Column: mmc2.xlsx-Table_S1-Unnamed_50

Genes (40): ACE2, CATSPERB, CHD6, CIAO2B, CYS1, DCPS, DIRAS2, DRAM1, FOXA2, GPI, HHEX, HOXB9, IL1A, KCTD3, MDFI, MORN3, NELL1, NHERF2, NMNAT2, PECAM1, PHF12, PLIN2, PLXNB3, PRAME, PRELID3B, RAB10, RNASE1, RUNX1, SBDS, SCGB2B2, SERTAD4, SIK1, SLC2A5, SLC35B4, STX7, SYT7, TBXAS1, TCEA3, THBD, TMEM82
Column: mmc3.xlsx-Table_S2-Table_S2_Differentially_expressed_genes_between_corpus_and_jejunum_or_corpus_and_colon_Related_to_fig_2B

Paper: PMC11103887
